Paper: PMC8252845 (part 35 of 57)
Gene lists read by software from the paper's tables and supplementary files (Rummagene). Names were converted to human gene symbols, whatever the organism studied; row order is not kept.

Column: mmc5.xlsx-TotalGO-Unnamed_279
Caption: Multimedia component 5
Genes (221): VEGFA, BMP6, FANCA, ZFP42, TNFSF11, POU4F2, CDC7, RPTOR, SATB1, CD24, TNFRSF11A, NTF3, MMP16, E2F6, FOXO3, IRAK1, TBK1, PTEN, REST, FOXO1, ACTR2, CTNNB1, TNIP2, FGG, TCF4, IL12A, EGFR, OXTR, BMP1, TBC1D14, NOS3, MEIS1, GPNMB, ARHGEF2, RAB5A, FOXE1, CREB5, XRCC5, SRC, MECP2, CDKN2C, PIK3C2A, NTRK2, RASGRP1, HAS2, PRP4K, RUNX2, TWF1, TFEB, EIF4G1, LEFTY2, GDF5, FOXP3, NODAL, ZNF217, RORC, MYC, PTCH1, NPAS3, NF1, DUSP10, DDIT4, LDLR, NLRC5, DOCK1, BCL10, GSTP1, CAMK2G, NR2E1, IRS1, TET1, BMPR1A, SOX2, S100A9, DLL1, FGF11, SEMA4D, TNF, FGFR1, CCL5, HPGD, NAIP, CLOCK, NFIB, CEMIP, MITF, RAB1A, NCOA1, NFKBIB, ZEB2, SFRP2, NR1I2, IFT38, SMAD3, YAP1, UBE2N, MYLK, FGFR3, FZD6, ILF2, MTA1, PER1, LATS2, WNK1, RAB11FIP2, FGB, FLOT1, STK11, HDAC2, MMP9, PTPN14, LAMP1, MAF, E2F2, GABARAPL1, NCOR2, NR3C2, HELLS, ESR1, GSK3B, YWHAZ, PTPRD, MAP2K7, STOML2, HNRNPD, KAT2B, SMAD5, DNMT1, S100A8, DMD, EDN1, TP53, ARPC5, BMI1, EZH2, SOCS2, LGALS9, STK40, GRM4, TAB2, YES1, OSTF1, AGO4, ALK, CCN1, CYP7A1, ACKR3, MYCN, MAP3K5, MEF2C, EED, IGF2BP1, COPS8, CDK16, KDM5B, PDGFB, PPARGC1A, MYB, ADRB1, IFNGR1, IL32, PRKAA1, KDM3A, SOD2, AKT1, ATR, NCOA3, ONECUT2, SRGAP2, LGR4, CCR6, KDM4A, TGFBR2, CXCL10, MRE11, LLGL1, ARF4, ADCY6, STAT6, MAPK7, YBX1, CENPF, NPAT, RB1, NR0B1, SPDEF, CBL, STAT1, ITGB1, TYMS, IL13RA1, KLF4, MTA2, DNAJC27, CCNL1, BMP7, NCSTN, PTPN1, CDC42, ELF5, WNT7A, CNR1, GFRA3, DNMT3A, MYD88, TBC1D8B, TNFAIP3, EIF3A, ANXA2, TTF1, ATM, FZD7, BNIP3, ARID4B, GNAI1, RUNX1, ABCB11, FADD, SLC39A8, MTOR, TOPORS

Column: mmc5.xlsx-TotalGO-Unnamed_280
Caption: Multimedia component 5
Genes (235): TGFB2, CIT, VLDLR, SLC11A2, ABL1, MSC, PTPN2, ANG, CASP8, HNRNPU, FOXO1, KDM5B, GSTP1, FGF8, SELE, ZNF254, IL13, DUSP10, MECP2, NFYC, ACVR1B, AR, ADAMTS9, POU4F2, FBXW7, QKI, E2F2, FGF7, NR1H3, MTA2, PTPN11, HOXD8, MXI1, MYC, TGM2, CCNA2, OLR1, CASP3, TP63, ZFPM2, SGPL1, MAP3K7, HDAC6, SOX5, PHLPP1, SIRT6, TXNIP, FOXJ3, FOS, SPRY1, GRB10, ZEB1, KDM2B, BAP1, SMAD4, ULK1, ADAM9, NCSTN, PDGFA, PIKFYVE, TNFAIP3, ZIC3, PPM1A, POLR1H, ZBTB11, GPS1, PDLIM7, IKBKE, RAB27A, DKK2, CAPRIN1, ELF4, DAPK1, ELF5, MAF, MYB, IRF4, ESR2, CYP2U1, CREB1, DDIT4, DAXX, ZFP36, TSPAN1, FOXQ1, DNMT1, SEMA4D, PRKDC, FOXO4, STK11, TSPYL2, KLF15, BMPR1A, RPS6KA4, SOX7, PRKAA1, S100A8, CPEB3, GLUL, NCKAP1, MAP2K3, SOCS3, SEL1L, RHOA, FLOT1, KLF11, NFATC2IP, MCAM, RUNX1, REST, ARID1A, CXCR2, EGFR, TGFBR2, PTEN, AIP, MYO1D, GALNT7, RXRA, ACKR3, LGR4, ZNF513, ADCY6, MTOR, ZEB2, RAB5A, FASTK, NOD2, ALK, PKP4, PAX6, CHD9, RBBP4, POSTN, CLU, NRP2, H2AX, RNF2, HMGA1, CYBB, FADD, VAV3, VEGFA, DNM1L, MCL1, NR4A2, NOTCH1, CDK8, CCNE2, JUNB, NFIA, POMC, TNFRSF11A, RAB1A, HOMEZ, TRAF6, DKK1, NCOA3, AKT2, ST7L, CYP7B1, SKP2, BTG2, ATM, PTK2, HDAC9, GATA3, CBX4, SETD2, SMAD3, TET3, LIMK1, DOCK3, ARPC5, GLI3, MET, KSR1, PGR, CDK2, IL18, HTR2C, ATP4A, MAP3K9, PTPN14, CIAPIN1, GREM1, MT-CO2, PRPS1, PTGS2, SOCS2, ATF6, PAM, DACT3, YES1, AKT3, S100A9, ERCC2, TFRC, MAP3K5, ARF4, LHCGR, HNRNPD, PPP2R2A, ZNF217, PROX1, JAK1, SOX6, CSF1R, ALCAM, RAB10, UGT2B15, ATAD2, PIK3CD, SH2B1, MACC1, PRKD1, TGIF1, TFAP2A, FGFR1, NTF3, SLC7A6, UGT2B17, FSTL1, FZD5, MEF2A, NR2E1, ARNT, PSAP, FGFRL1, TGIF2, ASF1B, TERT, SUFU, COPS5, BMP7

Column: mmc5.xlsx-TotalGO-Unnamed_281
Caption: Multimedia component 5
Genes (230): ADAR, PRKCB, FGFR1, DGUOK, CHEK1, JUN, CDX2, NUMB, FBN1, INPP5D, TP73, ILK, FOSL1, PDGFB, TGFB2, DMD, TLR4, XRCC2, CA2, FBXW7, ATG5, HNF4A, ETS2, NFATC3, MAP3K12, PGR, DAPK3, IGF1R, SIX2, CRIM1, CHD4, AKT2, CCL5, DNAJC27, NPNT, FGFR2, PAK4, ITGA6, SATB2, MTOR, ERCC8, AIP, UBE2N, CAPRIN1, SPRY4, AKT1, KCMF1, GRB10, PROP1, TREM2, PIK3R3, VEGFA, VSIR, L1CAM, ENG, ITPR1, PBX2, MEN1, GLUL, PDE4B, LHCGR, HDAC6, NEO1, GATA3, ERBB2, NR4A3, CDKN2A, FZD3, MCL1, MAGI2, CCNE1, SPDEF, CNR1, INSIG1, PLAG1, KDM4A, ANG, XRCC5, PROX1, NAA10, TNFAIP3, PPP1CC, SNCA, TERF1, ARF4, NCOR2, GSK3B, GCFC2, BRAP, TFAP2A, IMPDH2, INPP5J, BRCA1, RASAL2, HK2, DAB2, ULBP2, RAPGEF2, ID1, BMF, CENPF, DTL, JAK2, AXL, RAB5A, ERCC2, BCL10, COL5A3, ZFP36, ITCH, ANXA1, STAT1, SOX6, CYP19A1, RAC1, IRF7, FCGR2B, ATG7, IL34, PAK1, EDN1, SPRED1, PRKAA1, TFEB, MTA2, RAB1B, IKBKE, RPTOR, NODAL, SRGAP2, RNASEL, PDCD4, PIM1, CCR6, RELA, FGB, JARID2, HNF4G, ACTG1, STK4, SOX2, ESR2, KLF6, REST, YAP1, MAP4K3, MGMT, LRRFIP1, RAB11FIP1, BMPR1A, PCK1, BRCA2, PRKCE, PCBP2, ZIC3, AURKB, ADCY6, IFNB1, EGLN1, TGIF1, SKP2, TBXT, ATF4, TPM1, EIF4A2, SDC4, PRKAR1A, SMARCA4, CXCL5, PRKD1, IGF2BP2, GRB2, REL, TIMP3, NCOA3, FLOT2, BMPR2, TCF7L1, CD40, TYMS, NEFL, DYRK1A, SNAI3, ARHGEF2, MMP14, ELF4, TTK, IL18, E2F2, IL32, NR3C2, NFKBIB, ARNT, ZNF28, FGF8, NR2E1, S100A9, CALCR, CPEB1, RHO, MXI1, RHOA, SLC2A4, SLC22A3, TAB3, NOTCH3, SNX6, BSG, BID, BRPF3, ROBO1, PTK2, SHC1, HOXA10, CTNND1, CTNNBIP1, MAP2K1, FOS, TCF7, RAX, HDAC1, RB1, TNFRSF11A, PPARG, LOXL2, CCNA2, COL4A2, MAPK9, EFNA3, DLC1

Column: mmc5.xlsx-TotalGO-Unnamed_282
Caption: Multimedia component 5
Genes (230): BRMS1, TP63, CTNND1, LDHA, PRDX6, OXTR, MXD1, IER2, HMGCR, MCM2, MMP9, PALD1, RBFOX2, STK4, SPRY1, HNF4A, CREB1, EPHA2, RASGRP1, NTRK2, CRTC1, WNK1, SAP30L, EGFR, PRP4K, ECHS1, KDM5B, CD40, MAPK9, ADAMTS6, ATG4D, TRIM8, VEGFA, GRB2, TDG, UPF2, UHRF1, CDK19, GADD45A, ESR1, PSAP, LLGL1, THRB, MMP14, ARNT, MTFP1, PRKDC, PROX1, YAP1, IQGAP1, EDN1, HMGB2, YWHAG, REST, PROP1, MEN1, ZNF652, PRDX1, TAGLN2, MAP3K9, ANGPTL4, MAPK7, ANO1, PDE4B, STK11, TTF1, SMAD1, DTL, ETS1, PPARGC1A, RASA1, SEC24D, CCL20, MBNL2, PIM1, TGFBR2, FBN1, HIF1A, CYLD, TNFRSF10B, FOXE1, PTK2B, DAXX, TRIM24, ILF3, TP53INP1, MECP2, ABCC1, IFT38, EI24, SKP2, PKIA, CDK1, KDM4A, REL, HIPK1, FRZB, STAT5A, DNMT3B, SND1, ARL6IP5, PCGF2, IRAK1, CPEB3, FGA, FGF8, FMR1, HMGB1, ATF4, MUC1, CDKN2C, BCL6, EZH2, MEF2C, PTP4A3, YES1, ROBO1, ATG16L1, ARHGEF2, WT1, ZFYVE9, ETS2, PRKCZ, SUZ12, S1PR1, SOCS2, RASSF2, TNF, DLL1, RUNX2, LRRFIP1, SPP1, AKT2, CBLB, TNFRSF11A, RORC, MYO1D, FZD5, SFPQ, CARM1, TCF7L1, YBX1, GNAI2, CRIM1, PDGFC, RCAN1, NR1H3, NPAT, CTBP1, TSEN15, POR, PIK3CD, TNK2, E2F5, POMC, SNAI3, POSTN, RERE, IGF2, ARL5A, CHD9, TRAF7, OTUB1, TRIM32, CLOCK, RAD23B, ERN1, CRKL, SATB2, RAX, MT-CO2, DDIT4, PRKD1, ING5, ARID2, KDM2B, HOXD8, PPM1D, DNMT1, RAB13, MTSS1, BECN1, PTPN14, AGO1, GPD1L, CDH5, SRC, JAZF1, LASP1, POLE3, GPD1, KLF4, CDKN2A, HDAC8, MCL1, FASLG, CD226, MMP3, ENG, KDR, TGM2, GPS1, DYRK2, LIMK1, PTGS2, RHOC, CNR1, PRKCE, KSR1, ADRB1, GATA3, TRIM71, ATAD2, FOXP3, FGB, ROCK1, FGFRL1, BCL2L1, RGS5, VAMP2, TOPORS, SOD1, CCR1, ABCB1, PDCD4, AKT1, SRCIN1, IRS1, SETD2, NKX3-1

Column: mmc5.xlsx-TotalGO-Unnamed_283
Caption: Multimedia component 5
Genes (228): REST, PICALM, PTPRF, ZEB2, RPL11, ETV1, MBNL3, HRAS, PLAG1, MAP2K1, KIT, CHEK1, HTR2C, TBCA, FADD, TBXA2R, CCL5, FOS, HDAC8, HSPB2, ATG4C, CDK1, KIF1B, GSTP1, RAD21, TSPYL2, WDR37, DKK3, E2F1, INPP5D, IGFBP3, YES1, BMAL1, ARHGEF2, FGF8, IL18, CCND3, HDGF, SLITRK1, ERBIN, CEBPB, RNF2, TGFA, TNFAIP3, FGA, YBX1, MAP3K14, CCN1, SPHK1, HDAC6, CTNNB1, CD151, PHLPP1, TFEB, TOPORS, PLK1, TGFB2, ADCY6, ADRB1, GFRA3, COPS8, INHBB, VAV3, TERF1, SHC1, ZBTB4, MET, PAM, CLOCK, PRMT5, ECM1, PIK3CG, RAB18, GNAI3, NR1I2, ANG, DVL1, PPARG, CDKN1C, CCNA2, GALNT7, JARID2, ERBB4, FGF2, MECP2, ETS2, SP1, TCF12, CIT, ISCU, FOXO1, TAB2, DOCK1, GPD1L, E2F6, STIM1, SOX2, GSK3B, PRP4K, MAP3K7, ABCC1, EGLN1, CDC42, CASP8, GRB2, ZEB1, ATF3, SNAI2, BECN1, XIAP, TIMP2, PDCD10, FMOD, MAP3K12, PROX1, RBBP4, ELF5, MMP9, JAK1, PTPN14, SMAD4, ATM, MYC, PGR, UBE2N, VIM, BAG1, SRC, MYBL1, CCN2, MYL9, MAP2K7, PTPN11, XRCC5, KLF12, FZD7, RAB14, CDKN1A, ANK3, LAMC2, AKT1, AXIN2, SERPINH1, ATG5, IRF5, ARID3A, RET, SMC1A, SMARCA4, MAFB, PTPN2, CPEB2, DDAH1, FGFR1, MEF2C, ABL1, CACNA1C, PDGFA, LIN28A, LATS2, NCOA3, DOCK5, SIRT6, RAB12, PAK4, BNIP3, COL5A3, DNMT3B, WNK1, GJA1, CYP11B2, ACTG1, GPS1, RASA1, TRAK1, TFF1, FOXP1, AR, ACSL1, EIF4A2, ILF2, NKD1, GNAI2, ARID2, MAF, KDM5B, TNF, CLU, FRZB, CCDC88A, CDC14A, LOXL2, MYCN, RUNX3, HNRNPD, MFAP4, STAT1, BRCA1, HNRNPK, NOTCH1, KLF11, IL13, TERT, MAD2L1, SLC6A3, CARM1, NEFL, FOXJ3, ARID1A, HELLS, CISH, PTCH1, FGF7, SOX5, NKX3-1, FOXC1, VCAN, IRAK1, STOML2, MEN1, IKBKE, NR5A2, RFX6, HMGB1, RHO, ROCK1, SOCS2, MDM4

Column: mmc5.xlsx-TotalGO-Unnamed_284
Caption: Multimedia component 5
Genes (230): IL10, CLTC, ID1, FMOD, NR4A3, NCOA1, TFRC, IGF1, SDC4, MAP2K1, RPTOR, RICTOR, TRPS1, CUL2, FGFR2, DTL, STK4, LIN28B, ATR, FGA, MED13, PCBP1, DUSP10, TNFAIP3, TRIM32, ERCC8, IL18, INHBB, TCEAL1, G3BP2, CDC42, KIT, ITGB3, TERF1, FBN1, CCL5, E2F1, SIRT7, EPAS1, WASF3, MRE11, BMP6, UCP2, MTOR, PRDM1, TTK, NTRK3, PIK3R3, FOXO4, FMR1, DMD, ETS1, EPHA5, TRIM71, RASGRP1, USP13, MYCN, BMPR1B, RELA, PPM1D, FAF1, GJA1, NR1H4, YOD1, TP73, MAP3K5, CCNT2, MALT1, TGM2, GRB2, ICAM1, FOXJ3, MTA2, EGFR, KMT5A, AURKB, DNMT1, CTNNBIP1, LZTS1, AIP, NFIB, SOX7, POLD1, VEGFA, PTPRO, CARM1, IFNB1, SREBF1, GATA6, PRKCE, SNCA, MEF2A, PTP4A3, DLC1, SLC2A4, MTSS1, KDM2A, CXCL12, WWC1, BCL2L1, TET1, PTGS2, JARID2, KDM5B, PRKAR1A, RNASEL, DHFR, SATB1, PDE4B, PTHLH, SIRT6, COMMD1, TREM2, ZFP36, ILF2, YES1, SMAD3, L1CAM, TFAP2A, TBCA, SUZ12, PROX1, JAK3, BNIP2, IRAK1, CLDN1, COL4A2, GFRA3, ATG5, PROS1, CIT, MGST2, NPNT, FOXP1, HPGD, TNFRSF11A, ROCK1, CDKN2B, HMGCR, FBXO31, MAP3K1, PAK4, CSF1R, CEMIP, SAMHD1, PEA15, S100A8, BCL11A, JUN, LRRFIP1, ITCH, SSRP1, PTK2, MSH3, ABL1, ECHS1, ZFP42, PLXNB1, SOX2, ATF4, KLF4, MITF, PTPRD, TERT, ANG, EIF4E, CRIM1, ESRRA, NFATC2IP, FOXC1, MTAP, ARID2, PTK2B, S100B, TAB3, HOMEZ, STAT6, WNT3A, LIMK1, TDG, PLAG1, PBX3, EYA1, HNRNPA1, PMEPA1, PIK3R1, TACC3, DAB2, SFRP2, BCL2, PPM1A, MAP3K9, IL11, TGFBR1, VEGFC, GREM1, ZEB1, BMPR1A, RARB, PRKDC, STK11, EN2, ANK2, FAS, PRKG1, CD24, NR5A2, REST, MEF2D, QKI, GABARAPL1, SEMA4D, SP1, TLE4, PRKCB, MAP3K7, MGMT, HDAC8, DLL1, HNF4A, ELF4, BECN1, SMAD4, UBE2N, THSD7A, THRB, MMP1, MPL, DUSP2, EPHA2

Column: mmc5.xlsx-TotalGO-Unnamed_285
Caption: Multimedia component 5
Genes (234): MDM4, STAT1, KLF11, HOXB3, AXIN2, WNK1, PDCD4, BCL11A, NAIP, UBE2I, TGIF1, PTGS2, PGR, CD44, MTDH, MYCN, CASP8, KLF4, TACSTD2, ANG, ARHGAP12, STK4, NPAS3, MCM2, SETDB1, RASGRP1, CDC7, SOX2, CPEB4, PROP1, VEGFA, PTPRO, NFKBIB, PPARGC1A, S100A9, BDNF, PIK3CB, FOXP3, CXCL10, PPM1A, PRKCD, PBX2, YWHAG, GRIA2, CTNNB1, NSD3, SH3GL2, BMP7, BCL10, SUZ12, HNF4A, TCEAL1, SLC22A7, MCM3, ZEB2, FOXG1, CCNE2, PRKDC, INSIG1, PPP2R2A, SYK, INPP5J, CEMIP, EGFR, HMGA1, MYO1D, AIP, HAS2, S1PR1, CRIM1, HNRNPU, PTCH1, TNFAIP3, CCR6, ROCK1, LIMK1, EGLN1, IFNB1, NOD2, CCN2, PTPN1, RAB27A, VAV3, IKBKE, KCNN4, ENG, TDG, OXTR, JPH2, PDCD10, LCORL, HDAC2, KDM2B, SPHK1, SRCIN1, BCL2L1, IER2, YOD1, CXCL12, TOPORS, BCL2, HLA-G, CPEB2, EZH2, FSTL1, JAK1, CARM1, CDK19, ADRB1, PPP1CC, MUC1, ALK, NCAM1, DAB2, PURA, CHUK, BASP1, AKT1, CREBZF, SNCA, ARID4B, ACTR2, MGMT, ZBTB11, BRCA2, RET, KIT, NOS3, MITF, KAT2B, MAPK7, MTOR, CYP7B1, FASLG, ANXA2, TGFB2, TNFRSF10B, RBL1, HDAC4, ZFP42, SLIT3, MEF2A, CDK2, COL4A2, CD274, AGO1, SRC, BCL6, ATG7, POLR1H, CDX2, WEE1, MAP2K1, PRDX1, NTRK2, TGM2, ETS2, TLR3, FBN1, CDK16, MMP16, APAF1, NFIB, SIRT7, NPC1, GDNF, LIN28A, TREM2, NTF3, ZBTB4, NR5A2, DUSP2, TBC1D8B, FGG, CDKN2B, FGFRL1, TRADD, POU4F2, GREM1, ILF2, PIK3R1, PCNA, ABCB1, PLAG1, FOXM1, TFRC, AR, CREB5, ING4, LDHA, BMP6, XRCC5, NEDD4L, SKI, ATF4, IL6R, NR4A3, PTGER4, HRAS, HDAC1, GRB2, IGF2, KDM5B, SKP2, PCGF2, BAX, FZD5, SIRPA, PIAS3, IGF1R, TNIP2, RHOA, PIK3CA, RNF2, TNFSF11, CUL5, FCGR2B, YAP1, PPARA, IRAK1, E2F2, TTK, MAP3K7, TRIM11, BECN1, ESRRA, ZNF513, PPM1D, PAK1, IL6, CLOCK, BMPR2, TSPYL2, CD40

Column: mmc5.xlsx-TotalGO-Unnamed_286
Caption: Multimedia component 5
Genes (222): ACTB, HNRNPU, TERT, TREM2, GALNT7, ELAVL1, CNR1, SH3GL2, FSTL1, DOCK5, PMEPA1, WNT4, PIM1, GATA3, NFATC3, TSEN15, CTCF, AGO1, METTL3, NEDD4L, NR4A2, APOA5, SNAI3, BMAL1, PRKAA1, HNRNPA1, HIVEP2, RICTOR, TGFBR1, CDX2, IGF1, MSC, PICALM, IFIT2, GCFC2, RNASEL, SYK, PDCD4, IFNGR1, CDKN2A, RUNX3, SPHK1, MMP14, PER1, ULK1, FGFR2, SERPINB9, SNAI2, ITGB1, HTR2C, IMPDH1, TNF, FMR1, EIF4G1, FGA, AKT3, RUNX2, CEBPB, NTRK3, FBN1, DRD1, MEN1, ZEB1, MBNL2, GNAI2, MAGEA2, PPM1A, STAT5B, AURKB, E2F3, POU4F2, TNFSF11, LAMP1, SMARCA4, PROX1, HAS2, CYP7B1, HOXA10, ZNF254, EGFR, FGG, PLAG1, ATF4, CYC1, PCGF2, CISH, PDGFA, HSPA8, TRIM8, SPRY3, IRF2, STAT3, REST, JARID2, CARM1, GNA13, COL4A2, NFKBIB, SOCS2, SERPINI1, TDG, BMP2, VCAN, FAS, PAX6, RDX, SLC34A2, GSTP1, MAP4K4, SNCA, RAC1, ARF4, PRKACB, ANK3, NID1, SDC4, DUSP2, SMAD4, RAB18, TNIP2, NR5A2, PTP4A3, FZD5, PCK1, APAF1, YWHAZ, MXI1, HNRNPK, BTG2, MAFB, PTBP3, FOXO3, RERE, ZNF513, NKX3-1, RAB14, FLI1, IRAK1, YBX1, AR, CSF1, FBXW7, TP73, MAP3K14, RORC, COPS5, NR2E1, PRKCD, CERS2, ATG5, LOXL2, RHOA, FOXE1, ABCA1, TBC1D2, NEFL, NPAT, VEGFA, RNF2, BCL2L11, EIF4A2, TRAF6, KDM5B, BCL2L1, POLR1H, KLF12, TRAF3, TICAM2, TIMP2, NOTCH1, PEA15, RELA, RAB5B, BCL10, FOXN3, TOPORS, DNAJA4, NR4A3, NRAS, FGFR1, SATB2, DYRK1A, ROS1, CASP3, STAT1, VAV3, PAK4, MYC, SMAD3, TP53, LRRFIP1, DLL1, E2F6, MASTL, TF, ARHGEF2, DNMT1, TAB2, RPS7, IQGAP1, SRC, YES1, TIAM1, NTRK2, CYP19A1, CD226, TNFRSF12A, RBBP4, CCNL1, APP, ALOX5, STC2, CCND3, TP53BP2, PLXNB1, HNRNPD, RPTOR, MAPK7, HDAC2, UBE2I, FOXQ1, CDK16

Column: mmc5.xlsx-TotalGO-Unnamed_287
Caption: Multimedia component 5
Genes (227): MAD2L1, KLF13, RERE, ATR, PLAU, ERN1, PIKFYVE, MAP4K3, PRDM1, CLU, SLC11A2, ZBTB4, JAZF1, TGFB2, DRD1, NRF1, DAB2, SREBF1, PCBP1, FOXJ3, FOXC1, ERBB4, RNF2, S100A8, IMPDH2, FASLG, COL5A1, ID1, NODAL, SEMA4D, ABCB1, EZH2, VLDLR, BCL6, PTGER4, PTGS2, DEDD, ERGIC3, HMGA1, HTR2C, WNT4, RNF123, HELLS, TLR3, IKBKB, PAK2, ACTG1, CBL, PLAG1, TLR7, NCOR1, TRAK1, DKK3, CARM1, BCL10, NLK, MAP3K14, PTPN2, PSAP, SH2B1, PBX3, TNFAIP3, MSH3, RET, HNRNPD, DMD, EPHA5, RORC, P4HB, MAPK9, GADD45A, RBAK, RARB, TLE4, AXIN2, TNFRSF11A, TBXT, DIRAS3, FGG, CCN1, PTPRO, KCNH1, BAMBI, CHUK, CDC42, ZNF611, SRC, PPP2R1B, ETV1, MMP14, ARHGEF2, HIF3A, COMMD1, CD24, SPRED2, NR5A2, FGB, VEGFC, ITGB1, POU2F1, PRKD1, UBA7, COXFA4, PBX2, PROX1, DUSP10, ATM, SSRP1, PRKCZ, TERF1, GCFC2, BRCA1, TET3, KSR1, GRB10, TOPORS, IGF2BP1, CXCL5, PAX3, GATM, POMC, TREM2, ENG, CD226, CCL5, PIM1, ADAR, HNRNPA1, TAB2, MCC, NKIRAS2, EIF3A, ATG4D, DICER1, DNM1L, PPP2R5E, FOXP1, RABEP1, MTOR, FOSL1, AURKB, PSME3, CCDC88A, PTEN, HMGB1, TCF7L1, CD8A, FOXP3, MECOM, SHC1, NCKAP1, CPEB3, LAMP1, TGFBR1, LEFTY2, CENPF, ERCC8, NR3C2, TLR4, SYNCRIP, CKAP5, WT1, TACC3, TET1, NSD3, MAPK7, GSK3B, HIF1A, SPRED1, HOXA10, ARNT, DOCK1, AMFR, EDN1, CRTC1, PAX6, CHD4, NR0B1, TCF3, TP53BP2, CRKL, ICOSLG, SFRP4, PIAS3, TBCA, NKX3-1, BTK, LEF1, PTPRF, PRKG1, RAB15, STMN1, GNAI2, MXI1, MAF, VAV3, PRKCD, PADI2, BMPR2, MAFB, FBXW7, SDC1, PPARA, TRIM68, GNAI3, TRAF7, RPTOR, HIVEP2, PRKAA1, WNK1, SAMHD1, NFYC, IKBKE, CDKN2B, WNT7A, ZEB1, STAT1, NOTCH1, ATG16L1, SATB2, QKI, KLF15, ANAPC1, MEN1, PTTG1, ERBB2, PRP4K

Column: mmc5.xlsx-TotalGO-Unnamed_288
Caption: Multimedia component 5
Genes (224): FOXE1, RXRA, RAB24, RDX, MT-CO2, ACSL4, PRKDC, PTEN, PBX3, RORC, GADD45A, MRPL18, ADCY6, IRAK1, CDK1, HDAC8, BRD7, TAB2, NR4A3, CXCL10, MTA1, MYD88, REST, AKT2, S100A9, CREB1, MCM2, FLOT2, DDIT4, ENG, DYRK2, BECN1, TGM2, RNF2, SHC1, RHO, MAP2K3, CCR1, ZEB1, TP73, MAPK7, PHF14, MUC1, E2F5, MCAM, IRF2, PAK1, TREM2, APAF1, CTBP1, FZD7, FGF7, DNMT3A, GNAI1, CLOCK, SIRT6, PAK2, BMAL1, ULBP2, STK11, NPAS3, IRF7, ETV1, CASP7, PBX1, SMAD4, JAK2, JUN, FZD5, ZIC3, MAF, MEF2A, HSF2, BRCA2, NTRK2, AXL, AKT1, CPEB4, SNCA, TRAK1, RAPGEF2, POU2F1, SOD3, ITIH5, XIAP, MEIS1, RNASEL, RNF123, CARM1, FOXO4, STK40, ILK, SP1, NCAM1, PTPN14, SFRP4, MRE11, FCGR2B, COMMD1, BRPF3, HPSE, IGF2BP2, WNT3A, TCF7L1, FMR1, BSG, FOXM1, FOXP1, TYMS, DLC1, PER1, NFIB, H2AX, CYBB, SPRY3, KDM2B, SAPCD2, PRKCE, ITGA5, PAK4, WDR37, LGR4, DOCK1, PRMT5, KDM3A, SAP30L, TBXT, MTA2, KCNN4, ADAM9, FASLG, MMP14, CD24, NOB1, PPP2R1B, PTCH1, HNF4A, STOML2, BMPR1B, MCM3, TGFB2, INPP5F, BAMBI, HELLS, JAZF1, HECTD2, TET1, IL6R, GREM1, IGF1, ZNF493, POU4F2, RAB5B, BTK, SOCS2, GRM4, CD40, PTGS2, FZD3, WT1, SFPQ, HMGA2, RTN4, VSNL1, IRF4, PMEPA1, HPGD, KDR, MAP2K1, PRKD1, RBBP4, CRKL, HMGB1, BTG2, PSAP, TRAF7, CRIM1, HSPA1B, PTPN9, EGF, CNR1, PLS1, RBL1, FLOT1, HNRNPD, VAMP2, POLE3, PPM1A, IARS1, PRKCD, RAB18, ARNT, TERF1, RHOA, CAMK2D, STAT1, TRAF6, PAX6, PPM1D, YES1, UBE2I, KLF4, FGF8, RAC1, HIF1AN, IFNAR1, MAPK3, MAP3K1, AGO1, ROCK1, SUFU, LIN7C, TCF21, BCL11A, HSPA4, ARID1A, PDE4B, IGF2BP1, GPD1L, MTOR, IL10, CHUK, DGUOK, ESR2

Column: mmc5.xlsx-TotalGO-Unnamed_289
Caption: Multimedia component 5
Genes (230): FGFRL1, MAP3K14, E2F1, RASAL2, HDAC6, HELLS, HIVEP2, ACTG1, TCF12, CBLB, CLOCK, TERT, CD8A, CD24, IL6, HK2, MTDH, MEN1, MMP9, CDH2, PTPN14, GATA3, PRKDC, RHO, ILF2, CIT, VCAN, GJA1, TRIM71, KLF12, RPS6KA4, RFX6, FMR1, CCDC88A, WWC1, BCL10, TRAK1, MMP1, CPEB3, BNIP2, SMURF1, ESR1, NTRK2, NRAS, PAK1, PKNOX1, CCL5, HOXD8, NPTX1, KREMEN2, TLR4, HLA-G, PRKAA1, TAF9B, DGUOK, GPNMB, REST, NEDD4L, RUNX2, RNASEL, ITGA6, FOXG1, ADAR, ENG, MDM4, COPS5, DTL, VAMP2, ETS1, ELF5, PRMT5, PSAP, VAV3, FOS, DKK1, BMP2, EIF4A2, MAF, WEE1, ZNF652, FKBP1B, ERBB4, WNT3A, PRKCH, DAXX, ACKR3, TNF, TJP1, SIRT7, TRIM11, PDE4B, OTUD7B, NCOA3, INPP5F, FOXN3, MCL1, MTOR, RAC1, PPARG, SNCA, BIRC5, MXD1, XPA, PGR, SEC24D, TNFRSF10B, KLK10, MAP4K4, EEF2K, FUT4, CD151, FZD3, NPAT, L1CAM, VDAC1, CKB, GPD1L, TMEM64, DNM1L, NAV3, SPHK1, NCOA1, ZEB1, NFKBIB, ARHGEF2, EPHA5, ATG7, HAS2, CDC27, CIAPIN1, SIAH1, TGIF1, GNA13, POU2F1, SYK, HMGB2, ROS1, SPRY2, HSPA1B, LGALS9, ATF6, ERN1, SH3BGRL, RERE, ACVR1B, MALT1, WNT1, TLR7, AGO1, IRF5, TRIM32, ATF3, SDC1, SRC, HNRNPU, ZNF254, CARM1, IFI27, NLK, FOXO3, AIP, HDAC1, KDM5B, FOXP1, HIPK1, PTGER4, PPP2R2A, NOTCH1, CSF1R, PTGS2, GDF5, RELA, JUN, TNFRSF12A, CDK1, ARF4, ROCK1, TTF1, ZBTB11, IL18, COMMD1, VEGFA, NTRK3, FGFR3, MSLN, BTG2, ALDH5A1, HIF1A, TRPS1, ILF3, NR0B1, SLC11A2, ZFP36, EGLN1, ANXA2, AR, CASP8, CDX2, TNIP2, KIF1B, ATG12, RAD21, ACSL1, ING5, SMAD3, CLU, UBQLN1, PTPN2, GPR85, RAB10, GRIA2, STC2, GRB10, MEF2A, SOD1, CSF1, ROBO1, VSIR, SPRED2, SPIN1, ELN, TAB2, TCF21, E2F3, PPM1A, IL12A, AXIN2, RBBP4, TF, BMPR1B

Column: mmc5.xlsx-TotalGO-Unnamed_290
Caption: Multimedia component 5
Genes (229): IFITM5, MRPL18, TFEB, BCL6, RNF2, CD274, NF1, RPL11, UBE2I, GREM1, CCR6, KIF26B, NCKAP1, TYMS, ATF6, TERT, FZD3, RUNX3, SHC1, MRE11, E2F6, SFPQ, NOTCH1, RPTOR, ERBIN, TLR4, MYB, FOXM1, IL6, HOMEZ, FOSL1, SOX2, IGFBP3, PER1, IKBKE, L1CAM, CCN1, GRB2, QKI, HPGD, DNAJC27, BCL10, NPNT, HMGCR, CTNNB1, FASN, VEGFC, PITX1, ITGA11, DOCK5, RFX6, HSF2, IL18, ESR1, NR4A3, CCL5, FLOT2, NEFL, BCL2, ATG5, MAP3K8, IL25, WEE1, LGALS9, FZD5, APP, NET1, SNCA, TIAM1, AURKB, HNRNPD, JUNB, BASP1, RNASEL, BMPR1A, DEDD, ELF4, TCF3, MAGI2, MYBL1, PTPN1, RPIA, TGIF1, UBE2N, REST, FASLG, CREB1, SMAD5, BTK, FGB, HADHB, FGA, ARNT, SSRP1, SIVA1, PROX1, TDG, CBLB, MASTL, MECP2, POLD1, HDAC6, DKK1, ABL1, SNAI3, HK2, PLAG1, GPM6B, SCAI, RPS7, HIPK3, EIF3A, CCDC88A, TXNIP, ATG9A, ARID2, SULT1A1, MPRIP, MALT1, SIRPA, PDGFC, SYNCRIP, TSPYL2, ATM, CLOCK, TTF1, MAP3K12, HIVEP2, BMP7, NR5A2, DUSP10, GJA1, BMP6, GATA6, LEF1, TP73, PTK2B, MSH3, CDK1, BMPR1B, FADD, PTHLH, PRKD1, LOXL2, EDN1, RARB, HIF3A, PBX1, PKNOX1, PHF14, GLUL, IQGAP1, USP13, CHD4, DVL1, IGF1, MICA, PCBP2, CXCR4, CSF1, DAXX, GNAI3, AKT1, COL1A2, RND3, SLC6A3, BAX, ATR, GATA3, FOXP3, NLK, E2F2, PTGS2, EZH2, SPRY3, CRKL, STOML2, ILF2, TAF10, POMC, TRIM11, LAMC2, MCM3, BBC3, RAB5A, ANK3, NKX3-1, HSPG2, HMGA2, MAPK8, TICAM2, GADD45A, HDAC1, DLL1, MAFB, NPAT, PRKCH, HDAC9, FASTK, ANGPTL2, BRD7, MAF, FBXW7, SPDEF, BMI1, PTPN2, BCAR1, TCF21, RICTOR, SRC, UCP2, ARHGEF2, RERE, MSC, SIRT6, PIM1, AGPAT2, FGF2, WWP1, PAK2, ARIH2, POLR1H, PRKAA1, EIF4A2, MTOR, TAF9B, DPYD, IL6R, REL

Column: mmc5.xlsx-TotalGO-Unnamed_291
Caption: Multimedia component 5
Genes (228): NPC1, NCAM1, PPIB, RARB, JAK2, RICTOR, MT-CO2, MTA2, RNASEL, BTK, ATF6, FOSL1, MYCN, PTEN, ARHGEF19, IL12A, SUZ12, CRIM1, PURA, PTPN2, CCN2, BRCA1, SET, DKK1, LDHB, LRRFIP1, ZNF652, SNAI3, FRAT1, HMGA1, HNRNPU, CCDC82, BMPR2, MXI1, HOXA10, GLI3, GRIA2, ARHGEF2, INPP5F, JAK3, FAM177A1, IGF2, RDX, MAPK3, LIN28A, QKI, DEFB4A, SCAI, EYA1, S100B, ESR2, ARID1A, CDK1, MAP3K9, PAX6, TCF7, TP63, EGF, UBE2N, CXCL2, ARID2, ADRB1, SULT1A1, ACTB, CLU, PTPN14, FZD5, FOXO1, EIF3A, NKD1, HDAC2, BCL11A, OLR1, IL11, HRAS, DAPK1, MAP4K4, PAK2, ROS1, PROP1, ABCC2, MDM4, PIK3CA, HAS2, KIT, CREB5, SOCS1, TRPS1, FRZB, ABCA1, UBE2C, POU2F1, PIAS3, PAK1, HMGA2, FOXP3, TRIM8, BGLAP, STAT5B, NR4A2, ATM, COL3A1, PRDX3, RORC, DNMT1, CTBP1, DDIT4, MYC, KSR1, TRIM24, EGLN1, RPS6KA4, HDAC8, NSD3, MMP14, FGF8, TAGLN2, TP73, VAMP2, MAP3K14, CARM1, COPS8, GDNF, CACNB2, SPRY2, CHUK, CAV1, HIF1A, CCDC88A, WEE1, SRC, SRF, FOXO4, TCF7L1, WNT7A, KCMF1, ITGA6, ERN1, IRS1, IRF5, IDH1, PBX3, COL5A2, UCP2, SRGAP1, POMC, HOXD8, IL17A, ZEB2, HNF4A, TGFB2, YOD1, LGALS9, LGR4, SYK, SSRP1, CYC1, RHOBTB1, SP1, RNF2, ACSL1, YWHAZ, PRAP1, TAP1, LAMC2, HDAC6, FOXO3, RCAN1, TERF1, GSK3B, MAPK7, TTK, FKBP1B, TNFRSF11A, ESRRA, NEFL, E2F2, NODAL, FLOT1, NRF1, HNRNPK, TLR4, DNMT3B, OXTR, TFEB, SERPINB5, GADD45A, CPEB4, DEFB1, MUC1, JUNB, CSF1, BACH1, NFYC, BDNF, VEGFA, CCNA2, TET1, CASP8, NR2E1, VLDLR, FASLG, WASF3, RTN4, MAPK8, SP7, BMAL1, PCK1, SUFU, TLR3, SFPQ, AKT2, IL25, DAB2, EP300, BMP6, PRKCZ, VIM, COXFA4, PRKCE, HDAC9, CCNT2, IFIT2, ABL1, ESR1, ASZ1, CEP83, SREBF1

Column: mmc5.xlsx-TotalGO-Unnamed_292
Caption: Multimedia component 5
Genes (219): MET, KLF4, ILF2, TGFB2, BMPR1A, HDAC6, PRKAR1A, CCNT2, MT-CO2, TRIM24, PRAP1, AIP, POU4F2, TBXT, CRKL, TNIP2, NBN, HDAC1, PEA15, NR1H4, IGF2BP2, SATB2, CDKN2B, IGF2, HNF4A, FMR1, SIRT7, NCOA1, RPTOR, IRF2, IKBKB, LATS2, XRCC5, CTCF, ACSL4, MTDH, TFF1, KDM5B, PRKDC, DMD, MEF2A, NCOR1, ARID4B, EEF2K, CYP11B2, INSIG1, HIF3A, PURA, TFAP2A, CXCR4, FZD7, HOXB3, CD24, DLL1, MFAP4, MPL, DEDD, CCDC88A, TYMS, ELF5, FSCN1, PTPRF, ITGB1, TRAK1, GATA3, HSPA8, MTOR, L1CAM, MAP3K7, TP53INP1, JUNB, HRAS, DMAC2L, UBE2N, TET1, IL25, IL13, TLR4, TGFBR1, WT1, LIN28A, ADAR, PTEN, SUZ12, BMI1, PRKCH, GJA1, HNRNPU, CCL5, HNRNPK, VEGFC, NEDD4L, BTK, MAF, RAB1B, HUWE1, E2F2, ABCC2, SIAH1, CUL5, DAXX, ATF6, NF1, RBL1, ETV1, CPEB1, JAK3, NR0B1, LIMK1, PSME3, ACTB, IRF5, ONECUT2, EZH2, NPAT, GDF5, PCBP2, FRAT1, PER1, TCF21, BRAP, WWC1, BMAL1, STK4, MTA2, PTPN14, BAX, BCL2, NOS3, EGLN1, GSK3B, EHD2, AIFM3, GNAI2, MAP2K1, DKK1, SRGAP2, BID, SPRED2, RAB1A, HDAC4, RAB27A, CCN2, TNFRSF12A, MYCN, CCL7, SMURF1, CSF1, MDM4, TNFSF13, METTL3, ATAD2, LDHB, RICTOR, COL3A1, KREMEN2, COPS5, INHBB, HPSE, DOCK4, NPTX1, RCAN1, FGFR1, HDGF, NCAM1, DAPK1, XPA, FGFR2, SOD2, BMP7, STC2, TP73, APP, AMOT, MAPK8, ATF3, PLK1, SKP2, AKT1, KPNA4, DNMT3B, SOX6, RET, ING5, PLAUR, HIVEP2, PAK1, FCGR2B, BCL11A, XIAP, TRIM71, SMAD3, JAZF1, FOS, ZNF28, HDAC8, DUSP2, TP53, IRAK1, PIK3R1, DAPK3, CARD10, TERT, STK11, EPHA5, REST, ATF4, SUFU, FOXG1, ETS2, BNIP3, HOXA10, VDAC1, CYLD, MASTL, SETDB1, TLR3, ITGA9, IFNGR1

Column: mmc5.xlsx-TotalGO-Unnamed_293
Caption: Multimedia component 5
Genes (225): PTPN2, TRIM71, WNT7A, CASP8AP2, CCN2, TSPYL2, ICAM1, ATF6, SPHK1, LASP1, NID1, CHEK1, ADAM12, TCF4, ROCK1, PITX1, PSIP1, PROX1, PTPRO, CDK3, ARID4B, GLUL, BMPR1B, SIX2, STAT3, ZFP42, JUN, NR1H4, NR3C2, DRD1, TGFBR2, EPHA5, HSF2, BCL2, RAB18, TAF9B, CCRL2, RAB27A, TRPS1, CENPF, SND1, S100B, FMR1, TTK, STMN1, ELF4, FGG, P4HB, SNCA, MECP2, FOXG1, RORC, SUZ12, GLI3, FGA, HIPK1, ONECUT2, UBE2N, IGF2, PRKCH, DAB2, SMAD3, IL6, CYC1, MTHFR, COL4A2, GNAI2, ATG7, STK40, FOSL1, BCL2L1, PTTG1, QKI, EFNA3, HOXA10, ITGB3, HUWE1, PDCD4, ALDH5A1, CD40, MTA1, HDGF, XPA, MYLIP, CAMK2G, MAP3K8, CYLD, AIP, ESR1, ANG, DLL1, PKIA, E2F5, SPRY2, PAX6, IRS1, FAS, DDAH1, CYP19A1, NPAT, SRC, RAD50, MMP14, MITF, BTRC, NDRG2, PPM1A, PIK3CB, POU2F1, GATA3, CBL, LEF1, ZEB2, CAV1, TGFB2, VSNL1, SPRY4, NR5A2, SOX2, HSPA8, CSF1R, DAXX, ATR, PPARA, TRAK1, SAP30L, MEF2C, LDHB, HOMEZ, LOXL2, ZNF254, SPRED1, RBL1, PRKDC, S100A8, FZD5, SP1, SH2B1, BMP7, FASN, BMP6, NOB1, PGR, PTGS2, BBC3, HDAC2, NCOA3, NR4A3, CREB1, TLR4, FBXW7, BMPR2, TDG, LIN28A, DPYD, BCL10, XIAP, ATF3, MAP3K14, PRKCD, PSMG1, CDKN1A, FASTK, CLOCK, PRKCZ, NCOR2, FOXO4, ILF2, IKBKB, TBC1D14, TLR3, AR, ATM, TP73, BGLAP, ROBO1, RASA1, DEDD, MYADM, CPT1A, PRKCB, TET1, JAK2, NR1I2, TCF21, DKK1, RPS7, CLU, ILK, CUL2, YBX1, STAT6, TXNIP, FOXQ1, CBX4, EGLN1, DNMT1, STAT5B, ZIC3, NOX4, EDN1, MRE11, PPP1R10, FGFR1, TRIM32, RBFOX2, PDE4B, SIVA1, CREBZF, CASP8, PEA15, ARID2, MYLK, KCNH1, ARID1A, TGFBI, NTRK2, WNT1, CAMK2D, NKX3-1, ARHGEF2, RASGRP1, TBK1, CTNNB1, MCC

Column: mmc5.xlsx-TotalGO-Unnamed_294
Caption: Multimedia component 5
Genes (214): SMARCA4, ZFPM2, TRAF6, SOCS3, ATF4, INSIG1, PIAS3, ING5, S1PR1, NFAT5, TCF12, CCDC88A, PIKFYVE, SPHK1, WNT4, TOPORS, CARD11, NKX3-1, IRAK1, EP300, PIK3CG, HMGB1, E2F2, MCAM, PPARGC1A, SOX5, ATM, MAP3K12, COMMD1, ETS2, BMP2, IRS1, S100A9, MAPK7, ILK, HAS2, PROP1, JAZF1, EIF4A1, NOS3, ESR2, IL13, TTF1, MMP9, TRIM11, NID1, AXIN2, PLXNB1, SDCBP2, EGF, MYB, MAF, PTGS2, EIF4A2, JUN, CCNG1, CD1C, PAX8, TJP1, RUNX2, ABCA1, KLF4, DLL1, TFAP2A, HSF2, ZEB2, JAK3, FGFRL1, RUNX1, ADAR, TCL1A, CD24, SNX6, MAPK9, RAC1, GFRA3, DMD, TNIP2, ERBB2, SLC31A1, MECOM, PPARG, ARNT, NEFL, BAX, LEFTY1, NFATC2IP, NRP2, PTPN14, CREB5, NOTCH1, IL25, KDM5B, EIF4G1, TLR4, TRIM32, DACT3, CCN2, KDM2A, TF, DR1, CDK6, TIAM1, CD226, CAPN6, MMP14, IKBKE, MTA2, PROS1, FXN, CDH2, TGIF1, NCAM1, LOXL2, FGFR3, SMURF1, RAB1A, MALT1, IL18, VEGFA, SKI, IL10, TBXT, RPS7, RBL1, GJA1, CHUK, HNRNPU, SIRT7, CYC1, PKP4, INPP5J, MEF2C, MET, JMY, CCL7, CXCL12, HERC4, ESR1, TBXA2R, AURKB, POU4F2, FOXC1, STK4, CAV1, FBN1, CSNK1A1, FOXO3, GRM7, MTA1, FOXO1, RBFOX2, BMPR2, APAF1, PLS1, SIRPA, HIF1AN, BRD7, DAB2, PRKCH, TYMS, RFX6, SFPQ, NR1I2, S100A8, HDGF, GDF5, TCF21, PDGFA, SOCS1, DKK3, CDKN1C, TET1, HNF4A, IRF7, ANKH, TGIF2, DEDD, FZD7, LDLR, SERPINI1, TBK1, BCL10, HSPA8, PADI2, PLAUR, SOX6, PROX1, PTPN11, PTPN1, ITGA5, TGFB2, LIN28B, BMPR1A, TCF4, DPYSL2, SEMA4D, PAX6, INTS6, ZNF513, LRRFIP1, SREBF1, FGFR1, CDKN1A, RXRA, SRF, ITGA6, FASN, MSC, SPRED1, CADM1, AGO4, CHD4, ANXA1

Column: mmc5.xlsx-TotalGO-Unnamed_295
Caption: Multimedia component 5
Genes (219): EHD2, FBXW7, TERT, E2F1, EGLN1, HMGCR, TRAF6, BMP2, ISCU, KDM3A, TNKS2, ANLN, RPTOR, IER2, FGG, ASZ1, GDF5, ETV1, PRKCB, MAP3K14, CXCL10, FASTK, VAV3, COXFA4, TMEM92, NPC1, BRMS1, BDNF, AR, TP73, SDHD, AURKB, DVL1, ARNT, SPDEF, ARHGEF2, DOCK1, YAP1, SPRY4, DEDD, UBE2N, SPRED2, PIK3CD, THRB, ATF6, PRKD1, HDAC6, S100A9, DMTF1, SOCS3, CD8A, ELF5, STAT5A, PIKFYVE, ADAM12, S100A8, GADD45A, DNMT3B, BECN1, EI24, POLR1H, SRR, MARF1, GPR85, MAP2K3, PTX3, IFNAR1, HSF2, G3BP2, CDC42, HRAS, TGFB2, CYLD, FGFRL1, IL32, PIM1, RET, STAT5B, MTA2, CD24, CLOCK, PTPN1, CDK19, HOXD8, CXCR2, WNT1, IDH1, PRKACB, CDC7, GCFC2, E2F2, PTK2B, ADAR, GDNF, SMARCA4, CDK1, BMP6, SIVA1, FOXC1, FMR1, GRB10, TAF10, KLF6, LRRFIP1, AKT2, MET, MYB, IGF1, PROX1, NODAL, NFIB, TGIF2, CSF1R, CARD11, TP53INP1, SMC1A, TNFSF11, PGR, PEA15, CSF1, FHIT, RAD50, IL34, CTNNB1, IGF2BP1, FGFR1, MEN1, SATB1, ITCH, BMF, AKT1, SRCIN1, CHUK, CD40, RND3, IL13, NR5A2, MCL1, REST, TCF7, GPS1, DDAH1, YWHAZ, DAXX, RAPGEF2, SP1, COL5A2, DNMT3A, RBL1, DMAC2L, SFPQ, YOD1, GPC3, SEMA4D, MICA, FASLG, HOMEZ, CARM1, SPHK1, ABL1, SLC1A2, PTK2, VDAC1, COL4A2, IMPDH2, TNK2, IL6R, LIMK1, COPS5, PPARA, SNAI3, H2AX, POLD1, RHOB, IL1B, WNT3A, BCL11A, RELA, MEPE, YES1, COL1A2, FBN2, SRGAP2, PDGFB, NBN, CRIM1, SH2B1, ZFP42, CXCR6, MYADM, NCSTN, CCL5, IL6, IRF2, RARB, NPAS3, IRS1, NF1, UBE2A, DGUOK, CAPRIN1, KDM2B, ZAP70, MMP3, NFKBIB, S1PR1, KLF4, FUT8, EGFR, HIF1A, FUT4, TFAP2A, ENG, AMD1, NSD3, CENPF, TTF1, PKIA, TOB2
